Paper: PMC7663848
Source: Rummagene, which extracts columns of genes from supplementary tables. Genes are given as human symbols even where the study used another organism, and not in the table's order.

Column: ijms-21-08283.nxml--Protein_Name
Caption: proteins for which at least one phospho-site was predicted simultaneously by the three software (**Table 1**)  Potential mitochondrial targets of PKA located inside mitochondria. Twenty-one potential interactors were identified by BioID2 coupled to LC-MS/MSAKAP1DRP1TOM70TIM44Hsp60TRAP1TCP-1-etaCLPXIleRSTRMT10CLRP130RNS4ICitrinP5CR1SHMT2GDH1ACLATAD3AMIC19HAX-1MAVS
Genes (14): ABCE1 ACLY AKAP1 ATAD3A CCT7 CLPX GLUD1 HAX1 LRPPRC MAVS SHMT2 TIMM44 TRAP1 TRMT10C
